Paper: PMC11476245
Source: Rummagene, which extracts columns of genes from supplementary tables. Genes are given as human symbols even where the study used another organism, and not in the table's order.

Column: MGG3-12-e70022-s002.xlsx-Supplementary_Table1-Supplementary_Table1_Genes_significantly_associated_with_atopic_dermatitis
Genes (936): A1BG ABCA8 ABCC6 ABHD1 ABHD16A ABTB3 ACBD7 ACOX2 ACTR1A ADAM15 ADAMTS3 ADCK5 ADCY3 ADGRA3 ADGRB1 ADGRE2 ADGRG3 ADHFE1 ADI1 ADM ADRA2A AFAP1 AGO1 AGO4 AHCTF1 AHI1 AHNAK2 AKAP10 AKIP1 ALDH5A1 ALG5 ALKBH7 ALPK2 AMY2A AMY2B ANAPC1 ANK3 ANKDD1B ANKRD23 ANKRD44 ANXA6 AOC1 APOC1 APOE AQP10 AQP3 AQP7 ARAP3 ARHGAP9 ARHGEF3 ARHGEF40 ARID5B ARL6IP1 ARMH3 ARNT ART5 ASAP1 ASB16 ASB6 ASCL2 ATF6B ATOSB ATP5F1D ATP5MC1 ATP5PD ATP6V1E2 ATRAID ATXN3 AUH AXIN2 AZIN2 B3GAT3 BACH2 BAG1 BAIAP2L2 BANF1 BAX BAZ1A BBLN BBS12 BBX BCAS1 BCKDK BCL2L11 BCO2 BEND6 BIN2 BIRC3 BMP2 BMPR1B BRD10 BTBD2 BTBD7 BTBD9 BTN2A1 C12orf43 C17orf67 C1QTNF6 C1orf115 C1orf216 C1orf50 C22orf15 C2CD2 C3orf38 C3orf52 C4BPB CA4 CA8 CAB39L CABLES2 CACNA1C CACNB2 CADM1 CALHM2 CANX CAPN8 CARD14 CARD6 CARD9 CASP2 CATSPERB CATSPERE CAV2 CCDC107 CCDC116 CCDC125 CCDC85B CCDC93 CCNF CCR10 CD248 CD274 CD3G CD52 CD55 CD72 CD79B CDC123 CDC37 CDC42 CDC42EP2 CDH8 CDHR1 CDHR3 CDIPT CDK2AP1 CDKN2A CDO1 CDR2 CENPX CEP95 CERS2 CETP CHP1 CHRFAM7A CHRNB1 CHST11 CHST8 CISD2 CIZ1 CLEC2B CLN8 CLPTM1L CLSTN1 CMC1 CMTM8 CNNM3 CNNM4 CNOT6 CNOT8 CNTNAP1 COL11A2 COMMD2 COMMD8 COPS3 COPZ2 COQ2 COQ3 COQ4 COQ6 CORIN CR1L CRAT CRCP CRTC3 CRYBG1 CRYZL1 CSDC2 CSE1L CSF1 CSKMT CSNK1G1 CSNK1G2 CSTL1 CTDSPL CTSG CTSS CTSZ CUL1 CUL7 CXCR4 CYB5R1 CYC1 CYP2U1 D2HGDH DAPK2 DARS2 DAXX DAZAP2 DCAF6 DCST2 DCTN2 DCTN4 DDIT3 DDX42 DDX5 DENND1B DENND2D DGCR2 DGCR6 DHRS9 DHX34 DIXDC1 DKK2 DMXL1 DNAJB12 DNAJB13 DOCK5 DOP1B DPAGT1 DPP10 DPP7 DR1 DRC7 DTWD2 DTX3 DUOX1 DUOXA1 DUSP22 DYNC1LI2 ECI1 EFEMP2 EGR3 EHMT2 EID3 EIF1B EIF3E EIF4E3 EIF6 ELL EML4 EMP2 ENC1 ENTPD6 ENTR1 EP300 EPHA10 ERH ETAA1 EVL EXD3 EXOSC10 EXOSC8 EZH1 FABP5 FADS1 FADS2 FAM111B FAM117B FAM162A FAM240C FAM47E FAM53A FANCE FAXDC2 FBLL1 FBXL2 FBXL22 FBXO10 FBXO31 FBXO39 FBXO5 FBXW2 FFAR2 FGD3 FGD6 FGF2 FGFR4 FHIT FIG4 FILIP1L FKBP10 FKBP1A FKBPL FLCN FLYWCH1 FMN1 FMO1 FOSL2 FOXRED1 FRMD8 FTL FTSJ3 FXYD5 FZD5 GAB2 GALNT1 GALNT4 GALT GARS1 GAS7 GATA2 GATAD2A GATB GBP6 GCH1 GDPD3 GDPD5 GEM GEMIN5 GFM2 GH1 GID8 GLI1 GLI4 GLT1D1 GMIP GNL1 GNL2 GOLGA8R GOLPH3L GPAA1 GPAT2 GPAT4 GPR132 GPR155 GPR15LG GPR18 GPRC5C GPX3 GRIN3B GSX2 GTF2IRD2 GUCY1A1 GYS1 H2BC5 HAL HAPLN4 HDAC7 HERC4 HFE HHIPL1 HINFP HIP1 HIVEP3 HLCS HLF HNRNPUL1 HORMAD1 HPS6 HPSE2 HRNR HSD17B3 HSD3B7 HSP90AB1 HTR3A HYAL3 IER3IP1 IER5 IFI16 IFITM2 IFT140 IK IL11RA IL1A IL1B IL1RN IL2RA IL36B IL37 IMPG2 INKA1 INO80E INTS5 IPCEF1 IQCH IQGAP1 IQGAP2 IRF7 IRGQ IRX4 ISLR2 ITGA6 ITGAM ITGAX ITM2B ITPKA ITPRIPL1 IVD JAML KANSL3 KAT8 KAZN KCNG2 KCNJ2 KCNN3 KCTD13 KDM5B KDM8 KIAA0513 KIAA1143 KIAA1958 KIAA2013 KIF1B KIF3A KLC2 KLF3 KLK8 KLRC1 KLRC3 KLRF1 KMT5A KNSTRN KPNB1 KRT1 KRT6C KRT7 KRT86 KRTCAP3 KTI12 LAMP5 LBHD1 LDHB LDLRAP1 LEMD2 LILRA5 LIMCH1 LIMK2 LMAN2 LMTK2 LOC124902694 LOC128966744 LRATD1 LRFN3 LRRC2 LRRC56 LRRC58 LRRN3 LSM14A LURAP1L LVRN LY6G5B LY6G5C LYPD5 MAF1 MAFK MAML1 MAN2A1 MANBA MAP2K5 MAP3K1 MAP3K3 MAP3K9 MAPK3 MARCHF8 MARK3 MAX MBD6 MCCC1 MCF2L2 MED10 MED20 MED4 MED6 MEI1 MFAP3L MFN2 MGST3 MICU1 MIIP MKNK1 MKNK2 MMP24 MMP24OS MOB3C MPHOSPH9 MPP3 MRGPRD MRPL37 MRPL42 MRPL9 MRTO4 MSI1 MST1R MT1A MTA2 MTARC2 MTERF4 MTF1 MTG1 MTMR4 MTO1 MTRF1L MTRFR MXD1 MYOF MYRIP NAA80 NAALADL1 NACC1 NAE1 NAGLU NAV3 NCF1 NCOA6 NDOR1 NDST2 NDUFA10 NDUFA2 NEDD1 NEDD4L NEU4 NFXL1 NID2 NIPAL1 NIPSNAP1 NKAIN4 NKAPD1 NKX6-3 NLRP3 NR1D1 NRARP NRDC NRTN NSMCE1 NSMCE3 NTMT1 NUDT5 NUMA1 NUP107 NUP50 NXF1 OGDHL OPRL1 OR10AD1 OR2W3 OR5K2 OR7D2 OSTN P2RY12 PABPC1 PABPN1L PACS1 PACSIN2 PANK3 PARP6 PARPBP PBX4 PCSK6 PCYOX1 PDE9A PDGFD PDS5A PEX13 PEX39 PF4 PFKFB2 PGLS PHF5A PHGDH PHTF1 PHYH PIGK PIK3IP1 PIK3R1 PIM1 PINX1 PITPNA PITPNC1 PITPNM2 PITPNM3 PKIB PLAC8 PLBD2 PLEKHA5 PLEKHB1 PLEKHF1 PLEKHH3 PLEKHJ1 PMAIP1 PMM1 PMPCA PNPLA3 PODXL2 POFUT4 POLA2 POLDIP2 POLG2 POLR3K POMT1 PON2 POP4 PPIF PPP4C PPP4R1 PPP5C PRDX6 PREPL PRIM1 PRKAR1B PRKCQ PROK2 PRRC2A PRSS12 PRSS36 PRSS53 PSMB2 PSMB9 PSMC3 PSMC5 PSMD5 PSMG4 PSTPIP1 PTER PTGER4 PTGR2 PTK7 PTPMT1 PTPN21 PTPRM PVALB PXDC1 PYGB RAB15 RAB23 RAB2A RABGEF1 RAD23B RAD9A RAF1 RANBP6 RAPGEF6 RARS1 RASA1 RASA2 RASA3 RASGEF1A RASGRP3 RASL11A RAVER2 RB1 RBFA RBM11 RBM26 RBM6 RBPMS RCBTB2 RCL1 RER1 RERE REST RGPD1 RGS14 RGS2 RHOBTB2 RIN2 RIT1 RNF26 RNF39 RPL13 RPL18A RPRD2 RPS10 RPS14 RPS16 RPS18 RRM2B S100A8 S100A9 SAC3D1 SACK1C SAMTOR SART1 SAXO5 SBK1 SBNO1 SCAF8 SCART1 SCGB2A1 SEC24D SEL1L3 SENP7 SEPTIN4 SERHL2 SERPINC1 SETDB1 SETDB2 SFXN2 SGSH SH3PXD2A SHARPIN SHROOM3 SIDT2 SIRAL2 SIVA1 SKOR1 SLC12A2 SLC13A4 SLC22A1 SLC22A4 SLC25A1 SLC25A4 SLC25A45 SLC35B3 SLC35F3 SLC36A3 SLC37A1 SLC39A9 SLC49A4 SLC66A2 SLC66A3 SLC68A1 SLC6A16 SLC7A5 SMAGP SMARCD2 SMC2 SMC5 SMCO4 SMIM14 SMIM7 SMNDC1 SMPDL3A SNAPC2 SNX1 SOCS6 SOHLH2 SOX12 SPAG8 SPART SPDL1 SPDYE5 SPPL3 SPRR1B SPRR2B SPRR2D SPTAN1 SRR SRSF10 ST3GAL1 ST6GALNAC3 ST7L ST8SIA1 STAC STAC3 STAM2 STARD10 STAT5B STK35 STOML2 STPG3 STRADA STXBP4 SUFU SUGP2 SULT2B1 SUPT3H SUSD3 SV2C SWI5 SYK SYMPK SYNE3 TAGAP TAPBP TARS2 TATDN3 TBC1D23 TBC1D32 TBCB TBX6 TDRD10 TDRD12 TEAD3 TEF TEK TENM4 TENT5C TET3 TGM3 THAP7 THG1L THNSL1 THNSL2 THOC5 THRA TIGD3 TIGD6 TLE5 TLR2 TLR6 TM6SF2 TMED5 TMED9 TMEM117 TMEM17 TMEM185B TMEM223 TMEM258 TMIGD3 TMUB2 TNFAIP3 TNFRSF10B TNFRSF10C TNIP1 TOB2 TOR4A TOX TPGS2 TRAF1 TRAF6 TRAPPC6B TRIM10 TRIM15 TRIM16 TRIM17 TRIM24 TRIM27 TRIM37 TRIM38 TRIM7 TRIM8 TRMT10C TRPC6 TRPM1 TRPM6 TRUB1 TSPAN10 TSPAN18 TSPAN32 TSSC4 TSTD1 TTC33 TTI2 TXNDC17 TXNRD1 TYROBP TYW1 UBA7 UBAC2 UBE2L3 UBE2QL1 UBE2Z UBR5 UBTD1 UCP2 UEVLD UFSP1 UNC13B UQCC2 UQCC3 URM1 USF2 USP35 USP6NL UTS2B VANGL1 VAX2 VCL VCP VIRMA VKORC1 VN1R1 VPREB3 VPS54 VTI1B WASHC3 WDR55 WDR86 WHRN WIPI2 WNT2B XAB2 XKR6 XPO4 YARS1 YPEL3 YY1AP1 ZBED5 ZBTB10 ZBTB22 ZBTB24 ZBTB38 ZBTB4 ZBTB5 ZBTB7B ZC3H12C ZCCHC14 ZCCHC2 ZCCHC24 ZCCHC9 ZDHHC12 ZDHHC16 ZFP1 ZFP30 ZFP41 ZFP57 ZFPM1 ZHX3 ZKSCAN8 ZMIZ1 ZNF124 ZNF184 ZNF219 ZNF280D ZNF317 ZNF384 ZNF385A ZNF391 ZNF410 ZNF419 ZNF486 ZNF496 ZNF518A ZNF571 ZNF576 ZNF646 ZNF654 ZNF668 ZNF680 ZNF737 ZNF772 ZNF773 ZNF85 ZNF90 ZZEF1

Column: MGG3-12-e70022-s002.xlsx-Supplementary_Table1-Unnamed_1
Genes (924): A1BG ABCA8 ABCC6 ABHD1 ABHD16A ABTB3 ACBD7 ACOX2 ACTR1A ADAM15 ADAMTS3 ADCK5 ADCY3 ADGRA3 ADGRB1 ADGRE2 ADGRG3 ADHFE1 ADI1 ADM ADORA3 ADRA2A AFAP1 AGO1 AGO4 AHCTF1 AHI1 AHNAK2 AKAP10 AKIP1 ALDH5A1 ALG5 ALKBH7 ALPK2 AMY2A AMY2B ANAPC1 ANK3 ANKDD1B ANKRD23 ANKRD44 ANXA6 AOC1 APOC1 APOE AQP10 AQP3 AQP7 ARAP3 ARHGAP9 ARHGEF3 ARHGEF40 ARID5B ARL6IP1 ARMH3 ARNT ART5 ASAP1 ASB16 ASB6 ASCL2 ATF6B ATOSB ATP5F1D ATP5MC1 ATP5PD ATP6V1E2 ATRAID ATXN3 AUH AXIN2 AZIN2 B3GAT3 BACH2 BAG1 BAIAP2L2 BANF1 BAX BAZ1A BBLN BBS12 BBX BCAS1 BCKDK BCL2L11 BCO2 BEND6 BIN2 BIRC3 BMP2 BMPR1B BRD10 BTBD2 BTBD7 BTBD9 BTN2A1 C12orf43 C17orf67 C1QTNF6 C1orf115 C1orf216 C1orf50 C22orf15 C2CD2 C3orf38 C3orf52 C4BPB CA4 CA8 CAB39L CABLES2 CACNB2 CADM1 CALHM2 CANX CAPN8 CARD14 CARD6 CARD9 CASP2 CATSPERB CATSPERE CAV2 CCDC107 CCDC116 CCDC125 CCDC85B CCDC93 CCNF CCR10 CD248 CD274 CD3G CD52 CD55 CD72 CD79B CDC123 CDC37 CDC42 CDC42EP2 CDH8 CDHR1 CDHR3 CDIPT CDK2AP1 CDKN2A CDO1 CDR2 CENPX CEP95 CERS2 CETP CHP1 CHRFAM7A CHRNB1 CHST11 CHST8 CISD2 CIZ1 CLEC2B CLN8 CLPTM1L CLSTN1 CMC1 CMTM8 CNNM3 CNNM4 CNOT6 CNOT8 COL11A2 COMMD2 COMMD8 COPS3 COPZ2 COQ2 COQ3 COQ4 COQ6 CORIN CR1L CRAT CRCP CRTC3 CRYZL1 CSDC2 CSE1L CSF1 CSKMT CSNK1G1 CSNK1G2 CSTL1 CTDSPL CTSG CTSS CTSZ CUL1 CUL7 CXCR4 CYB5R1 CYC1 CYP2U1 D2HGDH DAPK2 DARS2 DAXX DAZAP2 DCAF6 DCST2 DCTN2 DCTN4 DDIT3 DDX42 DDX5 DENND1B DENND2D DGCR2 DGCR6 DHRS9 DHX34 DIXDC1 DKK2 DMXL1 DNAJB12 DOCK5 DOP1B DPAGT1 DPP10 DPP7 DR1 DRC7 DTWD2 DTX3 DUOX1 DUOXA1 DUSP22 DYNC1LI2 ECI1 EFEMP2 EGR3 EHMT2 EID3 EIF1B EIF3E EIF4E3 EIF6 ELL EML4 EMP2 ENC1 ENTPD6 ENTR1 EP300 EPHA10 ERH ETAA1 EVL EXD3 EXOSC10 EXOSC8 EZH1 FABP5 FADS1 FADS2 FAM111B FAM117B FAM162A FAM47E FAM53A FANCE FAXDC2 FBLL1 FBXL2 FBXL22 FBXO10 FBXO31 FBXO39 FBXO5 FBXW2 FFAR2 FGD3 FGD6 FGF2 FGFR4 FHIT FIG4 FILIP1L FKBP10 FKBP1A FKBPL FLCN FLYWCH1 FMN1 FMO1 FOSL2 FOXRED1 FRMD8 FTL FTSJ3 FXYD5 FZD5 GAB2 GALNT1 GALNT4 GALT GARS1 GAS7 GATA2 GATAD2A GATB GBP6 GCH1 GDPD3 GDPD5 GEM GEMIN5 GFM2 GH1 GID8 GLI1 GLI4 GLT1D1 GMIP GNL1 GNL2 GOLGA8R GOLPH3L GPAA1 GPAT2 GPAT4 GPR132 GPR155 GPR15LG GPR18 GPRC5C GPX3 GRIN3B GSX2 GTF2IRD2 GUCY1A1 GYS1 H2BC5 HAL HAPLN4 HDAC7 HERC4 HFE HHIPL1 HINFP HIP1 HIVEP3 HLCS HLF HNRNPUL1 HORMAD1 HPS6 HPSE2 HRNR HSD17B3 HSD3B7 HSP90AB1 HTR3A HYAL3 IER3IP1 IER5 IFI16 IFITM2 IFT140 IK IL11RA IL1A IL1B IL1RN IL2RA IL36B IL37 IMPG2 INKA1 INO80E INTS5 IPCEF1 IQCH IQGAP1 IQGAP2 IRF7 IRGQ IRX4 ISLR2 ITGA6 ITGAM ITGAX ITM2B ITPKA ITPRIPL1 IVD JAML KANSL3 KAT8 KAZN KCNG2 KCNJ2 KCNN3 KCTD13 KDM5B KDM8 KIAA0513 KIAA1143 KIAA1958 KIAA2013 KIF1B KIF3A KLC2 KLF3 KLK8 KLRC1 KLRC3 KLRF1 KMT5A KNSTRN KPNB1 KRT1 KRT6C KRT7 KRT86 KRTCAP3 KTI12 LAMP5 LBHD1 LDHB LDLRAP1 LEMD2 LILRA5 LIMCH1 LIMK2 LMAN2 LMTK2 LRATD1 LRFN3 LRRC2 LRRC56 LRRC58 LRRN3 LSM14A LURAP1L LVRN LY6G5B LY6G5C LYPD5 MAF1 MAFK MAML1 MAN2A1 MANBA MAP2K5 MAP3K1 MAP3K3 MAP3K9 MAPK3 MARCHF8 MARK3 MAX MBD6 MCCC1 MCF2L2 MED10 MED20 MED4 MED6 MEI1 MFAP3L MFN2 MGST3 MICU1 MIIP MKNK1 MKNK2 MMP24 MMP24OS MOB3C MPHOSPH9 MPP3 MRGPRD MRPL37 MRPL42 MRPL9 MRTO4 MSI1 MST1R MT1A MTA2 MTARC2 MTERF4 MTF1 MTG1 MTMR4 MTO1 MTRF1L MTRFR MXD1 MYOF MYRIP NAALADL1 NAGLU NCF1 NCOA6 NDOR1 NDST2 NDUFA10 NDUFA2 NEDD1 NEDD4L NEU4 NFXL1 NID2 NIPAL1 NIPSNAP1 NKAIN4 NKAPD1 NKX6-3 NLRP3 NR1D1 NRARP NRDC NRTN NSMCE1 NSMCE3 NTMT1 NUDT5 NUMA1 NUP107 NUP50 NXF1 OGDHL OPRL1 OR10AD1 OR2W3 OR5K2 OR7D2 OSTN P2RY12 PABPC1 PABPN1L PACS1 PACSIN2 PANK3 PARP6 PARPBP PBX4 PCSK2 PCSK6 PCYOX1 PDE9A PDGFD PDS5A PEX13 PEX39 PF4 PFKFB2 PGLS PHF5A PHGDH PHTF1 PHYH PIGK PIK3IP1 PIK3R1 PIM1 PINX1 PITPNC1 PITPNM2 PITPNM3 PKIB PLAC8 PLBD2 PLEKHA5 PLEKHB1 PLEKHF1 PLEKHH3 PLEKHJ1 PMAIP1 PMM1 PMPCA PNPLA3 PODXL2 POFUT4 POLA2 POLDIP2 POLG2 POLR2J3 POLR3K POMT1 PON2 POP4 PPIF PPP4C PPP4R1 PPP5C PRDX6 PREPL PRIM1 PRKAR1B PRKCQ PROK2 PRRC2A PRSS12 PRSS36 PRSS53 PSMB2 PSMB9 PSMC3 PSMC5 PSMD5 PSMG4 PSTPIP1 PTER PTGER4 PTGR2 PTK7 PTPMT1 PTPN21 PTPRM PVALB PXDC1 PYGB RAB15 RAB23 RAB2A RABGEF1 RAD23B RAD9A RAF1 RANBP6 RAPGEF6 RARS1 RASA1 RASA2 RASA3 RASGEF1A RASGRP3 RASL11A RAVER2 RB1 RB1CC1 RBFA RBM11 RBM26 RBM6 RBPMS RCBTB2 RCL1 RER1 RERE REST RGPD1 RGS14 RGS2 RHOBTB2 RIN2 RIT1 RNF26 RNF39 RPL13 RPL18A RPRD2 RPS10 RPS14 RPS16 RPS18 RRM2B S100A8 S100A9 SAC3D1 SACK1C SAMTOR SART1 SAXO5 SBK1 SBNO1 SCAF8 SCGB2A1 SEC24D SEL1L3 SENP7 SEPTIN4 SERHL2 SERPINC1 SETDB1 SETDB2 SFXN2 SGSH SH3PXD2A SHARPIN SHROOM3 SIDT2 SIRAL2 SIVA1 SKOR1 SLC12A2 SLC13A4 SLC22A1 SLC22A4 SLC25A1 SLC25A4 SLC25A45 SLC35B3 SLC35F3 SLC36A3 SLC37A1 SLC39A9 SLC49A4 SLC66A2 SLC66A3 SLC68A1 SLC6A16 SLC7A5 SMAGP SMARCD2 SMC2 SMC5 SMCO4 SMIM14 SMIM7 SMNDC1 SMPDL3A SNX1 SOCS6 SOHLH2 SOX12 SPAG8 SPART SPDL1 SPDYE5 SPPL3 SPRR1B SPRR2B SPRR2D SPTAN1 SRR SRSF10 ST3GAL1 ST7L ST8SIA1 STAC STAC3 STAM2 STARD10 STAT5B STK35 STOML2 STPG3 STRADA STXBP4 SUFU SUGP2 SULT2B1 SUPT3H SUSD3 SV2C SWI5 SYK SYMPK SYNE3 TAGAP TAPBP TARS2 TATDN3 TBC1D23 TBC1D32 TBCB TBX6 TDRD10 TDRD12 TEAD3 TEF TEK TENM4 TENT5C TET3 TGM3 THAP7 THG1L THNSL1 THNSL2 THOC5 THRA TIGD3 TIGD6 TLE5 TLR2 TLR6 TM6SF2 TMED5 TMED9 TMEM117 TMEM17 TMEM185B TMEM223 TMEM258 TMUB2 TNFAIP3 TNFRSF10B TNFRSF10C TNIP1 TOB2 TOR4A TOX TPGS2 TRAF1 TRAF6 TRAPPC6B TRIM10 TRIM15 TRIM16 TRIM17 TRIM24 TRIM27 TRIM37 TRIM38 TRIM7 TRIM8 TRMT10C TRPC6 TRPM1 TRPM6 TRUB1 TSPAN10 TSPAN18 TSPAN32 TSSC4 TSTD1 TTC33 TTI2 TXNDC17 TXNRD1 TYROBP TYW1 UBA7 UBAC2 UBE2L3 UBE2QL1 UBE2Z UBR5 UBTD1 UCP2 UEVLD UFSP1 UNC13B UQCC2 UQCC3 URM1 USF2 USP35 USP6NL UTS2B VANGL1 VAX2 VCL VCP VIRMA VKORC1 VN1R1 VPREB3 VPS54 VTI1B WASHC3 WDR55 WDR86 WHRN WIPI2 WNT2B XAB2 XKR6 XPO4 YARS1 YPEL3 YY1AP1 ZBED5 ZBTB10 ZBTB22 ZBTB24 ZBTB38 ZBTB4 ZBTB5 ZBTB7B ZC3H12C ZCCHC14 ZCCHC2 ZCCHC24 ZCCHC9 ZDHHC12 ZDHHC16 ZFP1 ZFP30 ZFP41 ZFP57 ZFPM1 ZHX3 ZKSCAN8 ZMIZ1 ZNF124 ZNF184 ZNF219 ZNF280D ZNF317 ZNF384 ZNF385A ZNF391 ZNF410 ZNF419 ZNF486 ZNF496 ZNF518A ZNF571 ZNF576 ZNF646 ZNF654 ZNF668 ZNF680 ZNF737 ZNF772 ZNF773 ZNF85 ZNF90 ZZEF1

Column: MGG3-12-e70022-s006.xlsx-Supplementary_Table2-Supplementary_Table2_Genes_significantly_associated_with_bullous_pemphigoid
Genes (741): AAK1 ABCA8 ABHD18 ABLIM2 ABLIM3 ACD ACP3 ACP5 ACTR1B ADGRE2 ADGRG1 ADPRM ADRB1 AGA AGAP3 AIG1 AJM1 AKR1A1 ALG10B ALG12 ALKBH3 ALKBH8 ALOX15 AMIGO1 ANAPC1 ANGEL1 ANKFN1 ANXA6 AP4E1 AP4M1 AP5B1 AP5M1 ARFGEF1 ARHGAP1 ARHGAP33 ARHGAP45 ARL4D ARPP21 ARRB2 ASB8 ATF7IP ATG7 ATL1 ATP12A ATP2C2 ATP5F1E ATP5MJ ATP6V0E2 ATP6V1B1 ATP6V1E2 AVPR1A B4GALT1 BAG6 BAK1 BCAP29 BCKDHA BCL2L11 BCL2L14 BCO2 BCR BICC1 BIRC3 BLK BMP1 BNIP1 BRCA1 BRD2 BRD9 BRF1 BTN2A2 BTN3A1 BTN3A2 C11orf91 C16orf86 C16orf95 C1QC C1QL3 C1orf50 C1orf56 C3 C4orf33 C5orf46 C8G CACNB4 CALML6 CAPN1 CAPN11 CARD8 CATSPERE CAVIN3 CBX5 CCDC167 CCDC200 CCDC61 CCDC88B CCDC90B CCHCR1 CCR1 CD177 CD300LG CD82 CDC14B CDC34 CDC42EP1 CDHR3 CDKL1 CDKN2D CDKN3 CDR2L CEBPA CEBPG CEMIP2 CENPT CEP15 CEP290 CEP57L1 CEP72 CEP89 CERK CFAP144 CHCHD3 CHCHD6 CHKB CHMP1B CHN1 CHRNA2 CIITA CLEC17A CLIC5 CLPX CNBP CNDP2 CNPPD1 COA1 COL24A1 COMMD10 COPZ1 COX19 COX4I1 CPD CPN2 CR2 CRB2 CREBL2 CRIP3 CRNKL1 CSNK1A1 CSTPP1 CTDP1 CTNNA2 CTNNAL1 CTRL CTSB CTSO CTSW CUL4A CUTA CUX1 CYBRD1 CYP1B1 CYP2E1 DCAKD DCLRE1B DDX1 DDX10 DEFA3 DELE1 DENND1B DERL1 DERL3 DHRS7 DHX34 DHX8 DMAC2L DMRTA1 DNAJA4 DNAJB13 DOK7 DPM2 DRC12 DRC8 DTD2 DTYMK DUS2 DYRK1B DZANK1 ECHDC3 EDAR EDC4 EDDM13 EDEM1 EGLN3 EHD3 EHMT2 EID2B EIF4ENIF1 ELMO2 EML1 ENY2 EOGT EPB41L3 ERBB2 ERVH48-1 ESRP2 ETFDH ETHE1 ETS1 ETV5 EXOC4 EXOSC6 FAM114A1 FAM131A FAM167A FAM171A1 FAM174A FAM222A FAM81A FARP2 FBLN7 FBN2 FBXL14 FBXL3 FBXO33 FBXO7 FBXW5 FCGR2A FGF11 FHOD3 FMNL2 FMO3 FOLR3 FOSB FOXK1 FPGT FUT2 FXR2 FXYD3 FYB1 GAL3ST1 GAL3ST4 GATAD2B GCLC GDPD3 GFM2 GFOD2 GFPT1 GGT1 GJA4 GJB5 GLI4 GNAI3 GOLGA5 GOSR1 GPANK1 GPC2 GREM2 GRIP2 GRM2 GRPEL1 GSAP GTF2F1 GTF2F2 HAPLN3 HARS1 HDHD2 HDHD5 HEG1 HELB HELT HERPUD1 HGSNAT HLA-B HMBS HMGN4 HNRNPF HOPX HP1BP3 HPSE HS1BP3 HSD17B13 HSPG2 HTR3A ICAM5 IDO1 IFI16 IFI35 IFNAR1 IGFBP3 IGSF23 IL16 IL18 IL1RAP IL27RA IL2RB IL4 ILF2 IMP4 IMPA1 ING4 IP6K3 IPO11 IPO9 IQCN IRF1 IRF2BP2 ITGAD JMJD7 JRK KAT5 KCND3 KCNJ12 KCNJ13 KCNJ2 KCNK1 KCTD21 KDM8 KIAA1328 KIF16B KIF5B KLHL29 KMT2B L2HGDH L3MBTL2 LACC1 LAIR2 LAMTOR1 LAMTOR4 LCAT LDLRAD1 LGSN LLPH LMBRD2 LMF1 LMOD1 LPAR2 LPCAT1 LPGAT1 LRP1 LRPAP1 LRRC20 LRRC69 LRRC75B LRRIQ3 LTA4H LXN LYG1 MAF MALRD1 MAN2B1 MANSC1 MAP3K6 MAPK8 MARCHF4 MARCHF7 MARK2 MBNL1 MBNL2 MDFIC MED10 MED12L MED21 MEOX1 METTL9 MFNG MFSD6L MGA MIA2 MISP MLF1 MMP16 MOCOS MRE11 MRFAP1 MRNIP MRPL20 MRPL58 MS4A4A MS4A6A MSH6 MSI1 MT1E MT1F MTG1 MYCBP2 MYH3 MYO16 MYO3B MYOF MYOM2 MYRIP MZF1 N4BP2 NARS1 NASP NAXE NBR1 NCAPH2 NCBP2 NCBP2AS2 NCEH1 NCK2 NDUFA6 NDUFA7 NEK1 NFIL3 NFKBIE NFKBIL1 NHERF2 NHLRC2 NIF3L1 NME8 NMUR1 NOCT NPAS2 NPTX1 NPTXR NPY5R NRP2 NSA2 NSRP1 NSUN7 NT5C3A NT5E NTN5 NUDCD2 NUDT22 NUP93 NUPR2 NXF1 OGFOD3 OR7A5 OR7C1 OTUD7A OXA1L P2RX6 P4HA2 PAFAH1B2 PARD6A PARP16 PCDH12 PCDHA10 PCDHB10 PCDHB8 PCDHB9 PCGF5 PCNX4 PCSK6 PDCD1 PDCD5 PDLIM4 PEX10 PGAM5 PGAP3 PGGT1B PGM2 PGS1 PHACTR1 PHF13 PHF14 PHF24 PHPT1 PIP4P2 PKHD1L1 PLA2G4B PLAAT2 PLD4 PLPP7 PLXNA1 PMF1 POMC PPARA PPCS PPIL1 PPIL3 PPM1N PPP1R14B PPP1R27 PPP2R2A PPP3CA PRKCQ PRKG2 PRKRIP1 PRMT7 PROB1 PROSER2 PROSER3 PRRT1 PRSS51 PSAT1 PSG7 PSMB10 PSMB9 PSMD2 PSORS1C2 PSPH PTCD1 PTER PTGES3 PTGR1 PTGR3 PTPN18 PTPN22 PUS3 PXYLP1 QPRT QSOX1 R3HCC1 RAB31 RAB37 RABGGTA RAD21 RAE1 RALA RALBP1 RANBP10 RASIP1 RBBP9 RBM47 RBMXL1 RETREG2 REV1 RFX7 RFX8 RIC1 RIN3 RING1 RNASEH2C RND2 RNF169 RNF39 RNF5 RNPEP ROR1 RPA2 RPAP1 RPL11 RTL6 RTN2 RUFY1 RUFY4 S100A1 S100A13 S1PR5 SAP25 SCML4 SCO1 SEC16A SEC23B SECISBP2L SENP5 SERINC5 SERPINE2 SESN1 SFT2D2 SH2B2 SH3TC2 SIAH2 SIGLEC14 SLAMF8 SLC12A4 SLC1A4 SLC22A1 SLC22A23 SLC22A4 SLC22A5 SLC23A3 SLC24A4 SLC25A39 SLC25A44 SLC28A3 SLC29A3 SLC2A6 SLC39A8 SLC4A2 SLC51A SLC5A11 SLC66A1 SLC7A4 SLF1 SLK SNORC SNRPF SOCS6 SOD1 SORT1 SOX6 SPACA6 SPATA24 SPDYE3 SPNS3 SPTA1 SPTBN5 SQSTM1 SRF SRP68 SRXN1 SSH2 ST8SIA4 STAG3 STARD5 STAT1 STIM2 STX10 SUGCT SULT1B1 SUSD6 SVBP SYN2 SYN3 SYNC SYNGR2 TADA2B TAF6 TAP1 TAPBP TAS2R13 TAS2R20 TBC1D15 TBX19 TCF19 TESK2 TFAP2B TFDP2 TIPE1 TLR6 TM7SF3 TM9SF3 TMBIM4 TMEM106A TMEM107 TMEM167B TMEM179B TMEM220 TMEM223 TMEM237 TMEM69 TMTC3 TMTC4 TNNI3K TNRC6A TNXB TOM1 TP53 TPBG TPGS1 TPGS2 TPSAB1 TRABD TRADD TRAF2 TRAF3IP2 TRANK1 TRAP1 TRIM10 TRIM28 TRIM40 TSC22D4 TSHZ1 TSNAXIP1 TTC39B TWSG1 TYK2 UAP1 UBE2QL1 UBE3D UBXN11 UCP2 UFSP2 UGGT1 UGP2 UHMK1 ULK4 UNC93B1 USP35 USP44 USP48 VAC14 VAPA VARS2 VASH1 VAT1 VAX2 VMA22 VPREB1 VSIG2 VWA7 WDR1 WDR17 WDR87 WHRN WNT10A WTAP WWOX XYLT1 YME1L1 ZBED4 ZBTB21 ZBTB22 ZBTB4 ZC3H13 ZC3H6 ZDHHC11B ZDHHC6 ZFP30 ZG16B ZKSCAN1 ZKSCAN3 ZNF121 ZNF14 ZNF143 ZNF20 ZNF23 ZNF253 ZNF322 ZNF383 ZNF396 ZNF442 ZNF446 ZNF469 ZNF483 ZNF492 ZNF561 ZNF571 ZNF575 ZNF578 ZNF584 ZNF585B ZNF597 ZNF607 ZNF626 ZNF713 ZNF835 ZNF85 ZNF862 ZNF875 ZNF888 ZNG1A ZNG1B ZSCAN21 ZSCAN25 ZSCAN30

Column: MGG3-12-e70022-s006.xlsx-Supplementary_Table2-Unnamed_1
Genes (739): AAK1 ABCA8 ABHD18 ABLIM2 ABLIM3 ACD ACP3 ACP5 ACTR1B ADGRE2 ADGRG1 ADPRM ADRB1 AGA AGAP3 AIG1 AJM1 AKR1A1 ALG10B ALG12 ALKBH3 ALKBH8 ALOX15 AMIGO1 ANAPC1 ANGEL1 ANKFN1 ANXA6 AP4E1 AP4M1 AP5B1 AP5M1 ARFGEF1 ARHGAP1 ARHGAP33 ARHGAP45 ARL4D ARPP21 ARRB2 ASB8 ATF7IP ATG7 ATL1 ATP12A ATP2C2 ATP5F1E ATP5MJ ATP6V0E2 ATP6V1B1 ATP6V1E2 AVPR1A B4GALT1 BAG6 BAK1 BCAP29 BCKDHA BCL2L11 BCL2L14 BCO2 BCR BICC1 BIRC3 BLK BMP1 BNIP1 BRCA1 BRD2 BRD9 BRF1 BTN2A2 BTN3A1 BTN3A2 C11orf91 C16orf86 C16orf95 C1QC C1QL3 C1orf50 C1orf56 C3 C4orf33 C5orf46 C8G CACNB4 CALML6 CAPN1 CAPN11 CARD8 CATSPERE CAVIN3 CBX5 CCDC167 CCDC200 CCDC61 CCDC88B CCDC90B CCHCR1 CCR1 CD177 CD300LG CD82 CDC14B CDC34 CDC42EP1 CDHR3 CDKL1 CDKN2D CDKN3 CDR2L CEBPA CEBPG CEMIP2 CENPT CEP15 CEP290 CEP57L1 CEP72 CEP89 CERK CFAP144 CHCHD3 CHCHD6 CHKB CHMP1B CHN1 CHRNA2 CIITA CLEC17A CLIC5 CLPX CNBP CNDP2 CNPPD1 COA1 COL24A1 COMMD10 COPZ1 COX19 COX4I1 CPD CPN2 CR2 CRB2 CREBL2 CRIP3 CRNKL1 CSNK1A1 CSTPP1 CTDP1 CTNNA2 CTNNAL1 CTRL CTSB CTSO CTSW CUL4A CUTA CUX1 CYBRD1 CYP1B1 CYP2E1 DCAKD DCLRE1B DDX1 DDX10 DEFA3 DELE1 DENND1B DERL1 DERL3 DHRS7 DHX34 DHX8 DMAC2L DMRTA1 DNAJA4 DNAJB13 DOK7 DPM2 DRC12 DRC8 DTD2 DTYMK DUS2 DYRK1B DZANK1 ECHDC3 EDAR EDC4 EDEM1 EGLN3 EHD3 EHMT2 EID2B EIF4ENIF1 ELMO2 EML1 ENY2 EOGT EPB41L3 ERBB2 ERVH48-1 ESRP2 ETFDH ETHE1 ETS1 ETV5 EXOC4 EXOSC6 FAM114A1 FAM131A FAM167A FAM171A1 FAM174A FAM222A FAM81A FARP2 FBLN7 FBN2 FBXL14 FBXL3 FBXO33 FBXO7 FBXW5 FCGR2A FCGR2C FGF11 FHOD3 FMNL2 FMO3 FOLR3 FOSB FOXK1 FPGT FUT2 FXR2 FXYD3 FYB1 GAL3ST1 GAL3ST4 GATAD2B GCLC GDPD3 GFM2 GFOD2 GFPT1 GGT1 GJA4 GJB5 GLI4 GNAI3 GOLGA5 GOSR1 GPANK1 GPC2 GREM2 GRIP2 GRM2 GRPEL1 GSAP GTF2F1 GTF2F2 HAPLN3 HARS1 HDHD2 HDHD5 HEG1 HELB HELT HERPUD1 HGSNAT HLA-B HMBS HMGN4 HNRNPF HOPX HP1BP3 HPSE HS1BP3 HSD17B13 HSPG2 HTR3A ICAM5 IDO1 IFI16 IFI35 IFNAR1 IGFBP3 IGSF23 IL16 IL18 IL1RAP IL27RA IL2RB IL4 ILF2 IMP4 IMPA1 ING4 IP6K3 IPO11 IPO9 IQCN IRF1 IRF2BP2 ITGAD JMJD7 JRK KAT5 KCND3 KCNJ12 KCNJ13 KCNJ2 KCNK1 KCTD21 KDM8 KIAA1328 KIF16B KIF5B KLHL29 KMT2B L2HGDH L3MBTL2 LACC1 LAIR2 LAMTOR1 LAMTOR4 LCAT LDLRAD1 LGSN LLPH LMBRD2 LMF1 LMOD1 LPAR2 LPCAT1 LPGAT1 LRP1 LRPAP1 LRRC20 LRRC69 LRRC75B LRRIQ3 LTA4H LXN LYG1 MAF MALRD1 MAN2B1 MANSC1 MAP3K6 MAPK8 MARCHF7 MARK2 MBNL1 MBNL2 MDFIC MED10 MED12L MED21 MEOX1 METTL9 MFNG MFSD6L MGA MIA2 MISP MLF1 MMP16 MOCOS MRE11 MRFAP1 MRNIP MRPL20 MRPL58 MS4A4A MS4A6A MSH6 MSI1 MT1E MT1F MTG1 MYCBP2 MYH3 MYO16 MYO3B MYOF MYOM2 MYRIP MZF1 N4BP2 NARS1 NASP NAXE NBR1 NCAPH2 NCBP2 NCBP2AS2 NCEH1 NCK2 NDUFA6 NDUFA7 NEK1 NFIL3 NFKBIE NFKBIL1 NHERF2 NHLRC2 NIF3L1 NME8 NMUR1 NOCT NPAS2 NPTX1 NPTXR NPY5R NRP2 NSA2 NSRP1 NSUN7 NT5C3A NT5E NTN5 NUDCD2 NUDT22 NUP93 NUPR2 NXF1 OGFOD3 OR7A5 OR7C1 OTUD7A OXA1L P2RX6 P4HA2 PAFAH1B2 PARD6A PARP16 PCDH12 PCDHA10 PCDHB10 PCDHB8 PCDHB9 PCGF5 PCNX4 PCSK6 PDCD1 PDCD5 PDLIM4 PEX10 PGAM5 PGAP3 PGGT1B PGM2 PGS1 PHACTR1 PHF13 PHF14 PHPT1 PIP4P2 PKHD1L1 PLA2G4B PLAAT2 PLD4 PLPP7 PLXNA1 PMF1 POMC PPARA PPCS PPIL1 PPIL3 PPM1N PPP1R14B PPP1R27 PPP2R2A PPP3CA PRKCQ PRKG2 PRKRIP1 PRMT7 PROB1 PROSER2 PROSER3 PRRT1 PRSS51 PSAT1 PSG7 PSMB10 PSMB9 PSMD2 PSORS1C2 PSPH PTCD1 PTER PTGES3 PTGR1 PTGR3 PTPN18 PTPN22 PUS3 PXYLP1 QPRT QSOX1 R3HCC1 RAB31 RAB37 RABGGTA RAD21 RAE1 RALA RALBP1 RANBP10 RASIP1 RBBP9 RBM47 RBMXL1 RETREG2 REV1 RFX7 RFX8 RIC1 RIN3 RING1 RNASEH2C RND2 RNF169 RNF39 RNF5 RNPEP ROR1 RPA2 RPAP1 RPL11 RTL6 RTN2 RUFY1 RUFY4 S100A1 S100A13 S1PR5 SAP25 SCML4 SCO1 SEC16A SEC23B SECISBP2L SENP5 SERINC5 SERPINE2 SESN1 SFT2D2 SH2B2 SH3TC2 SIAH2 SIGLEC14 SLAMF8 SLC12A4 SLC1A4 SLC22A1 SLC22A23 SLC22A4 SLC22A5 SLC23A3 SLC24A4 SLC25A39 SLC25A44 SLC28A3 SLC29A3 SLC2A6 SLC39A8 SLC4A2 SLC51A SLC5A11 SLC66A1 SLC7A4 SLF1 SLK SNORC SNRPF SOCS6 SOD1 SORT1 SOX6 SPACA6 SPATA24 SPDYE3 SPNS3 SPTA1 SPTBN5 SQSTM1 SRF SRP68 SRXN1 SSH2 ST8SIA4 STAG3 STARD5 STAT1 STIM2 STX10 SUGCT SULT1B1 SUSD6 SVBP SYN2 SYN3 SYNC SYNGR2 TADA2B TAF6 TAP1 TAPBP TAS2R13 TAS2R20 TBC1D15 TBX19 TCF19 TESK2 TFAP2B TFDP2 TIPE1 TLR6 TM7SF3 TM9SF3 TMBIM4 TMEM106A TMEM107 TMEM167B TMEM179B TMEM220 TMEM223 TMEM237 TMEM69 TMTC3 TMTC4 TNNI3K TNRC6A TNXB TOM1 TP53 TPBG TPGS1 TPGS2 TPSAB1 TRABD TRADD TRAF2 TRAF3IP2 TRANK1 TRAP1 TRIM10 TRIM28 TRIM40 TSC22D4 TSHZ1 TSNAXIP1 TTC39B TWSG1 TYK2 UAP1 UBE2QL1 UBE3D UBXN11 UCP2 UFSP2 UGGT1 UGP2 UHMK1 ULK4 UNC93B1 USP35 USP44 USP48 VAC14 VAPA VARS2 VASH1 VAT1 VAX2 VMA22 VPREB1 VSIG2 VWA7 WDR1 WDR17 WDR87 WHRN WNT10A WTAP WWOX XYLT1 YME1L1 ZBED4 ZBTB21 ZBTB22 ZBTB4 ZC3H13 ZC3H6 ZDHHC11B ZDHHC6 ZFP30 ZG16B ZKSCAN1 ZKSCAN3 ZNF121 ZNF14 ZNF143 ZNF20 ZNF23 ZNF253 ZNF322 ZNF383 ZNF396 ZNF442 ZNF446 ZNF469 ZNF483 ZNF492 ZNF561 ZNF571 ZNF575 ZNF578 ZNF584 ZNF585B ZNF597 ZNF607 ZNF626 ZNF713 ZNF835 ZNF85 ZNF862 ZNF875 ZNF888 ZNG1A ZNG1B ZSCAN21 ZSCAN25 ZSCAN30
